Paper: PMC8809885
Gene lists read by software from the paper's tables and supplementary files (Rummagene). Names were converted to human gene symbols, whatever the organism studied; row order is not kept.

Column: NIHMS1735692-supplement-SourceData_for_Fig_6.xlsx-6o-Unnamed_0; NIHMS1735692-supplement-SourceData_for__extended_data_Fig_6.xlsx-6j-Unnamed_0
Genes (8): BCL3, CCL2, CCL20, IL1B, MMP9, PTGS2, TNF, TNFAIP3
